Paper: PMC10619818
Gene lists read by software from the paper's tables and supplementary files (Rummagene). Names were converted to human gene symbols, whatever the organism studied; row order is not kept.

Column: ppat.1011747.s003.xlsx-Figure_1E_and_S1E-Unnamed_1
Caption: Legends of **S1 Data**  Legends of S1 Data for graphs.Excel spreadsheet containing, in separate sheets, the underlying numerical data and statistical analysis for Figure panels 1A, S1A, 1B, S1B, 1D, S1D, 1E, S1E, 2B, 2C, 2D, 3B, S2B, 3C, S2C, 3D, S2D, 4B, 4D, 5B and 5C.(XLSX)  Click here for additional data file
Genes (27): ACKR2 ARHGEF15 ATP5PF BAG6 C2 C3 C4A C5 C6 C6orf47 C7 C9 CD80 CLIC1 DIO2 DIO3 F2 F3 F5 F7 F8 GPANK1 MAB21L3 MSH5 NDUFA2 PLEKHM1 UBA7

Column: ppat.1011747.s003.xlsx-Figure_1E_and_S1E-Unnamed_7
Genes (25): ACKR2 ARHGEF15 ATP5PF BAG6 C2 C3 C4A C5 C6 C6orf47 C7 C9 CD80 CLIC1 DIO2 DIO3 F2 F3 F5 F7 F8 GPANK1 MAB21L3 MSH5 PLEKHM1
